Paper: PMC3954856
Gene lists read by software from the paper's tables and supplementary files (Rummagene). Names were converted to human gene symbols, whatever the organism studied; row order is not kept.

Column: v1.xml-Table_1-Gene
Genes (17): ACTG2, CNN1, COL1A1, COL1A2, DHPS, EIF4E2, HLA-DPB1, HNRNPAB, LMNB1, MT3, MYH11, MYLK, NR4A1, PTTG1, RBM5, RUNX1, SNRPF

Column: v1.xml-Table_2-Unnamed_0
Genes (14): CNN1, COL1A1, COL1A2, DHPS, EIF4E2, HLA-DPB1, LMNB1, MT3, MYH11, MYLK, NR4A1, PTTG1, RBM5, RUNX1

Column: v1.xml-Table_3-Unnamed_0
Genes (15): ACTG2, CNN1, COL1A1, COL1A2, DHPS, EIF4E2, HNRNPAB, LMNB1, MT3, MYH11, MYLK, NR4A1, PTTG1, RBM5, RUNX1
